Paper: PMC6498996
Gene lists read by software from the paper's tables and supplementary files (Rummagene). Names were converted to human gene symbols, whatever the organism studied; row order is not kept.

Column: oncotarget-10-2586.nxml--Antigen
Caption: Immunohistochemistry for KRT18, KRT14, TP6**3**  Details of antibodies used in immunohistochemistry and western blotting and Taqman probes used for qRT-PCR analysisAntigenKRT18KRT14TP63ESR1αCDH1TWIST1Ki67VIMSNAI2ZEB1ZEB2RAD51γH2AXPARPARP-1VCLMouse HRP-conjugatedRabbit HRP-conjugatedMouse BiotinylatedRabbit BiotinylatedGoat Biotinylated
Genes (9): SNAI2 TP63 KRT18 CDH1 TWIST1 ZEB1 KRT14 VIM ZEB2

Column: oncotarget-10-2586.nxml--Antibody_clone_dilution_and_source_details
Genes (12): ZEB2 TWIST1 KRT14 RAD51 TP63 KRT18 VCL CDH1 ZEB1 VIM SNAI2 PARP1
